Paper: PMC9664906 (part 1 of 3)
Gene lists read by software from the paper's tables and supplementary files (Rummagene). Names were converted to human gene symbols, whatever the organism studied; row order is not kept.

Column: NIHMS1844634-supplement-Table_S8.xlsx-Tab_S8-Unnamed_7
Caption: integrated analyses with the 12-week SVF data to identify common cell types (Figure 4F; **Table S8**)
Genes (1518): AAMP, AATF, ABCA6, ABCE1, ABCF1, ABI1, ABI3, ABI3BP, ABLIM1, ABRACL, ABTB1, ACAP1, ACIN1, ACP1, ACSL4, ACTA1, ACTG2, ACTN1, ACTN4, ACTR2, ADAM23, ADAMTS1, ADAMTS16, ADAMTS2, ADAMTSL4, ADAR, ADCK2, ADGRD1, ADGRG1, ADI1, ADIPOR2, ADISSP, AEBP1, AGTR1, AHCY, AIDA, AIF1, AIF1L, AIMP1, AK2, AK3, AKAP12, AKAP13, AKNA, AKR1A1, AKR1B1, AKR1B10, ALDOA, ALG13, ALOX5AP, AMOTL2, ANAPC16, ANGPTL2, ANK2, ANKFY1, ANKRD23, ANKRD44, ANLN, ANP32B, ANTXR1, ANXA2, ANXA3, ANXA6, ANXA8, AOAH, AOX1, AP1M1, AP1S1, APBB1IP, APH1B, APLP2, APOD, APP, AQP3, ARF5, ARG1, ARGLU1, ARHGAP15, ARHGAP18, ARHGAP29, ARHGAP30, ARHGAP4, ARHGDIB, ARHGEF25, ARID1A, ARID4A, ARL2, ARL6IP5, ARPC1B, ARPC2, ARPC4, ARPC5, ARPC5L, ARPP19, ARRB2, ARRDC1, ASAP2, ASH1L, ASPM, ASPN, ATAD2, ATF3, ATG101, ATIC, ATL3, ATN1, ATP11A, ATP2B1, ATP5F1C, ATP5F1E, ATP5MC3, ATP5PD, ATP6AP1, ATP6V0A1, ATP6V0B, ATP6V0C, ATP6V0D1, ATP6V1A, ATP6V1B2, ATP6V1F, ATP6V1G1, ATRX, ATXN2L, AVPR1A, B2M, BACH1, BAG3, BAK1, BAX, BAZ1A, BAZ1B, BAZ2A, BBLN, BCAS2, BCAS4, BCL2L12, BCL2L15, BIN2, BMP1, BPTF, BRINP2, BST1, BTF3, BTG1, BTG2, BTK, BUB3, BUD31, BZW1, BZW2, C11orf65, C12orf57, C19orf38, C1S, C22orf39, C4BPA, C5AR1, CACYBP, CADM3, CALM1, CALM2, CALML4, CAMK2G, CANX, CAPG, CAPN2, CAPN6, CAPNS1, CAPRIN1, CAPZB, CASK, CASP1, CAST, CAV1, CBX5, CCDC12, CCDC167, CCDC34, CCDC80, CCDC88A, CCDC93, CCL4, CCL5, CCN1, CCNB1, CCNB2, CCND3, CCNL1, CCR4, CCR7, CCT2, CCT3, CCT4, CCT5, CCT6A, CCT7, CCT8, CD14, CD1C, CD2, CD226, CD247, CD248, CD27, CD28, CD302, CD320, CD37, CD3E, CD4, CD44, CD48, CD5, CD53, CD6, CD68, CD69, CD74, CD82, CD83, CD84, CD9, CD96, CDC20, CDC25B, CDC26, CDC37, CDC5L, CDCA3, CDCA8, CDK1, CDK4, CDK6, CDKN1A, CDKN2D, CDKN3, CDON, CDR2L, CELF2, CENPE, CENPF, CENPS, CENPU, CEP350, CEP57, CERS4, CFL1, CFLAR, CFP, CGREF1, CHCHD3, CHI3L1, CHMP4A, CHMP4B, CHORDC1, CHPT1, CHRDL1, CIAO1, CIAO2A, CIBAR1, CIDEA, CISD1, CISD3, CISH, CKAP4, CKAP5, CKS1B, CLDND1, CLIC1, CLINT1, CLTA, CLU, CMC1, CMPK1, CMTM6, CMTM8, CNBP, CNIH4, CNOT1, CNOT2, CNP, CNTN1, CNTRL, COL14A1, COL15A1, COL16A1, COL1A1, COL1A2, COL2A1, COL4A1, COL4A2, COL5A3, COL6A1, COL6A2, COL6A6, COMMD6, COMT, COPS3, COPS5, COPS6, COPS7A, COPZ2, COQ10B, COQ8A, CORO1A, COTL1, COX4I1, COX5A, COX5B, COX6A1, COX6B1, CPNE8, CPQ, CPSF6, CRABP1, CRABP2, CREB5, CREG1, CRLF3, CRYAB, CRYBG1, CS, CSDE1, CSE1L, CSF1R, CSNK1A1, CSNK2B, CST3, CST7, CSTB, CSTF2, CTDSP1, CTHRC1, CTLA4, CTSA, CTSB, CTSC, CTSE, CTSH, CTSK, CTSS, CTSZ, CUEDC2, CX3CR1, CXCL8, CXCR4, CYBC1, CYBRD1, CYFIP2, CYP51A1, CYP7B1, CYSTM1, CYTIP, DAB2, DAD1, DAG1, DARS1, DAZAP2, DBF4, DBI, DBN1, DBNL, DCLK1, DCTN2, DCTN6, DCTPP1, DDAH2, DDIT4, DDOST, DDR2, DDRGK1, DDX21, DDX23, DDX27, DDX39B, DDX3X, DDX46, DDX5, DDX6, DDX60, DEDD2, DEF6, DEK, DENND1C, DENND2D, DERL1, DGKA, DHRS11, DHRS7, DHX36, DHX58, DIAPH1, DIAPH3, DKK2, DLGAP5, DLK1, DNAAF8, DNAJA1, DNAJA2, DNAJC3, DNAJC7, DNAJC9, DOCK10, DOCK11, DOCK2, DOCK7, DOCK8, DPAGT1, DPF2, DPP4, DRAM2, DST, DTX3L, DTYMK, DUSP1, DUT, DYNC1LI1, DYNLT1, EAPP, EBF2, EBP, ECM1, EED, EEF1A1, EEF1B2, EFEMP1, EFHD1, EFNB1, EFTUD2, EGFR, EIF2AK2, EIF2B2, EIF2S1, EIF2S2, EIF3A, EIF3D, EIF3E, EIF3F, EIF3H, EIF3I, EIF3K, EIF3L, EIF3M, EIF4B, EIF4E, EIF4H, EIF5B, EIF6, ELF1, ELMO1, ELOVL1, ELOVL5, ELOVL6, EMD, EMILIN2, EMP1, EMP2, ENG, ENO1, ENPP2, ENSA, EPB41, EPHX1, EPS15, EPS8, ERAP1, ERGIC2, ERLEC1, ERP29, ERP44, ERRFI1, ESYT1, ETS1, ETS2, ETV1, EVA1B, EXOC4, EXOSC5, EZH2, F3, FABP3, FABP4, FABP5, FADS2, FAM111A, FASLG, FBLN2, FBN1, FCGRT, FEZ1, FGF10, FGL2, FGR, FILIP1L, FIP1L1, FIS1, FKBP4, FLI1, FLOT2, FMNL1, FN1, FNBP1, FNBP4, FNDC1, FOLH1, FOS, FOXP1, FRG1, FRMD6, FST, FSTL1, FTL, FUBP1, FYB1, G3BP1, GABARAPL2, GADD45GIP1, GAPDH, GATA3, GFPT1, GFPT2, GIT2, GJA1, GLIPR1, GLIPR2, GLRX3, GLUL, GMFG, GNAI2, GNAI3, GNB2, GNG11, GNG2, GNS, GOT2, GPI, GPNMB, GPR183, GPX1, GPX7, GRINA, GRN, GSAP, GSDMD, GSN, GSTM3, GTF2H5, GUSB, H1-4, H2AJ, H2AZ1, H2AZ2, H3-3A, HACD4, HADH, HAT1, HBS1L, HCK, HCLS1, HCST, HDAC1, HECTD2, HEG1, HELLS, HERPUD1, HIF1A, HINT1, HK1, HK3, HLA-DMA, HLA-DQB1, HM13, HMCN1, HMGB2, HMGCR, HMGCS1, HMOX1, HNMT, HNRNPA2B1, HNRNPDL, HNRNPH3, HNRNPK, HNRNPR, HNRNPU, HNRNPUL1, HOOK3, HP, HP1BP3, HPD, HPGD, HPRT1, HPS3, HS3ST1, HSD17B10, HSD17B4, HSP90AA1, HSP90B1, HSPA13, HSPA4, HSPA5, HSPA8, HSPA9, HSPG2, HTATSF1, HTRA1, HUWE1, HYOU1, HYPK, ICAM2, ICAM3, ID1, IDH2, IDH3A, IDH3B, IER3, IFI35, IFI44L, IFIH1, IFIT2, IFIT5, IFNGR1, IGF1, IGFBP2, IGFBP4, IGFBP5, IGFLR1, IGSF10, IGSF3, IGSF6, IK, IKZF1, IKZF3, IL11RA, IL12RB2, IL13RA1, IL16, IL18BP, IL1B, IL1RN, IL33R, IL7R, ILF2, ILF3, IMMT, IMP3, IMPA2, INPP4B, INPP5D, IPO5, IQGAP1, IRAK2, IRF1, IRF2, IRF5, IRF7, IRF8, IRF9, ISCU, ISG15, ITGA4, ITGAL, ITGAV, ITGB1, ITGB2, ITGB5, ITGB7, ITGBL1, ITIH5, ITK, ITM2A, ITPA, ITSN2, IVD, JAK1, JAML, JCAD, JCHAIN, JPT1, JUN, JUP, KANK1, KARS1, KAT6B, KAZALD1, KCNAB2, KDM6B, KIF11, KIF20B, KIF23, KIF2A, KIF5B, KIFAP3, KIFC1, KLF3, KLF6, KLRD1, KMT2A, KMT2E, KNL1, KPNA2, KPNB1, KRT17, LACTB, LAMA2, LAMB1, LAMTOR4, LAP3, LAPTM4A, LAPTM5, LARGE1, LARS1, LASP1, LAT, LBHD1, LBR, LCK, LCP1, LCP2, LDAF1, LDHA, LDHB, LEF1, LGALS1, LGALS3, LIMCH1, LIMD2, LIMS2, LITAF, LLPH, LMNA, LMNB1, LMO4, LNPEP, LOX, LOXL1, LPCAT3, LPIN2, LPL, LRRCC1, LSM2, LSM5, LSM8, LTB, LTBP1, LTBR, LUC7L3, LUM, LVRN, LY86, LY96, LYN, M6PR, MACROH2A1, MAD2L1, MAGED2, MAGOH, MAGOHB, MAL, MALSU1, MAN2A2, MANF, MAP2K3, MAP4, MAP4K4, MAPRE1, MAPRE2, MAPRE3, MARCHF5, MARCKSL1, MAT2B, MATN2, MATR3, MAX, MBNL1, MCL1, MCM3, MCM4, MCM5, MCM6, MCM7, MCOLN1, MCRS1, MCUB, MDH2, MDM4, MEDAG, MEF2C, METTL9, MFAP4, MFAP5, MFNG, MGA, MGP, MGST1, MICAL1, MIER1, MIF, MIS18BP1, MLEC, MLF2, MLST8, MMP27, MNDA, MORC3, MPEG1, MPG, MPHOSPH6, MPP1, MPST, MRC1, MRI1, MRPL10, MRPL11, MRPL18, MRPL37, MRPL41, MRPL58, MRPL9, MRPS25, MRPS26, MRTO4, MSN, MT-ATP8, MT-ND4L, MT-ND6, MTRFR, MTSS1, MTX1, MVP, MYADM, MYCBP2, MYG1, MYH9, MYL12B, MYL6, MYO18A, MYO1C, MYO1F, MYO1G, MYOC, MZB1, NAA38, NAP1L1, NAP1L4, NAPA, NASP, NBL1, NCAM1, NCAPG2, NCAPH2, NCF2, NCK1, NCOR1, NCOR2, NCR3, NDC80, NDFIP2, NDN, NDUFA10, NDUFA6, NDUFAB1, NDUFAF3, NDUFB4, NDUFB9, NDUFS2, NDUFV2, NECAP2, NEDD9, NELFCD, NELL2, NENF, NF1, NFKBIA, NFKBIB, NFKBID, NFKBIZ, NFYC, NHSL2, NID2, NIN, NINJ1, NKG7, NME1, NME2, NMRK1, NMT1, NOLC1, NOP16, NOP56, NOP58, NOTCH4, NOX5, NPR1, NQO1, NR1D1, NR3C1, NR4A1, NR4A2, NRM, NRP1, NRROS, NSD3, NT5C, NT5C3A, NT5C3B, NTRK2, NUB1, NUCKS1, NUCLEOLIN, NUDC, NUF2, NUP210, NUSAP1, OAS2, OGN, OLA1, ORAI1, ORAI3, ORMDL2, OSBPL1A, OSBPL9, OSR2, OSTF1, P2RY10, P4HA2, PA2G4, PAIP2, PAK2, PAPOLA, PAPSS1, PAPSS2, PARP1, PARP14, PARP4, PARP9, PBXIP1, PCID2, PCNA, PCOLCE2, PCSK6, PDAP1, PDCD10, PDCD4, PDCL, PDE4B, PDE5A, PDGFRB, PDIA4, PDIA5, PDIA6, PEA15, PEAR1, PEBP1, PECAM1, PEG3, PEPD, PFDN5, PFKP, PGAM1, PGD, PGK1, PGLYRP1, PHACTR1, PHF14, PHF5A, PIH1D1, PIK3CD, PIM2, PIP4K2A, PKIB, PKM, PKP1, PLAAT3, PLAC8, PLAT, PLAUR, PLBD1, PLD3, PLEK, PLGRKT, PLIN2, PLK1, PLOD1, PLTP, PLXDC1, PML, PNISR, PNN, PNRC1, POGLUT3, POLDIP2, POLR1D, POLR1H, POLR2C, POLR2G, POMP, POSTN, PPA1, PPARG, PPIA, PPIB, PPIC, PPID, PPIH, PPM1G, PPP1CA, PPP1CB, PPP1CC, PPP1R12A, PPP1R14B, PPP1R16B, PPP1R18, PPP2CA, PPP4C, PPP6C, PPP6R1, PPP6R3, PPT1, PRC1, PRDX1, PRELP, PREX1, PRF1, PRKAG2, PRKAR1A, PRMT1, PRMT7, PROCR, PROS1, PRPF19, PRPF40A, PRPF6, PRPS1, PRRX1, PRSS23, PRSS53, PRUNE2, PSEN2, PSIP1, PSMA3, PSMA6, PSMB1, PSMB2, PSMB3, PSMB4, PSMB6, PSMB8, PSMB9, PSMC2, PSMC4, PSMC6, PSMD11, PSMD13, PSMD14, PSMD4, PSMD6, PSMD7, PSMD8, PSME1, PSTPIP2, PTGER4, PTGR1, PTGS1, PTGS2, PTK2B, PTPN18, PTPN2, PTPN6, PTPRC, PTPRD, PTTG1IP, PXDNL, PYCARD, QPCT, RAB11A, RAB11FIP4, RAB31, RAB5C, RAB8B, RAC2, RACK1, RAD21, RALB, RANBP1, RAP1A, RAP1B, RAP1GAP2, RAP1GDS1, RASD1, RASGRP1, RASGRP2, RASSF4, RASSF5, RB1, RBBP7, RBL2, RBM26, RBM4, RBM42, RBM8A, RCAN1, RCSD1, RDH14, RFC2, RGCC, RGS1, RGS10, RHEB, RHOF, RHOG, RHOJ, RIC8B, RIGI, RIOK3, RIPOR1, RIPOR2, RNASE6, RNASEH2B, RND3, RNF103, RNF115, RNF130, RNF138, RNF14, RNF167, RNF181, RNF216, RNF44, RNF5, ROMO1, RORA, RPA3, RPL10, RPL10A, RPL11, RPL12, RPL13A, RPL18A, RPL19, RPL23, RPL23A, RPL26, RPL26L1, RPL27, RPL32, RPL35A, RPL4, RPL5, RPL8, RPN1, RPN2, RPS12, RPS13, RPS15A, RPS16, RPS20, RPS21, RPS25, RPS28, RPS29, RPS3, RPS5, RPS6, RPS7, RRAS2, RRM1, RSAD2, RSF1, RSL1D1, RSL24D1, RTF2, RUFY1, RUNX1T1, S100A10, S100A11, S100A4, S100A6, S100A8, S100A9, SAMD9, SAMD9L, SAMHD1, SAP18, SAPCD1, SASH3, SAT1, SATB1, SBNO1, SCAND1, SCARA3, SCARA5, SCARB2, SCP2, SDCBP, SDE2, SDF2L1, SEC11C, SEC23A, SEC24D, SEC31A, SECISBP2, SELENBP1, SELENOP, SELENOT, SELL, SEMA3B, SEMA3C, SEMA4D, SEPTIN11, SEPTIN6, SEPTIN7, SERBP1, SERP1, SERPINB1, SERPINF1, SERPING1, SF1, SF3A1, SF3A3, SF3B4, SF3B5, SFRP4, SFT2D1, SGK1, SH2D1A, SH2D2A, SH3BGRL, SH3BGRL3, SH3KBP1, SH3PXD2B, SHISA5, SHMT2, SIGMAR1, SIT1, SKA2, SKAP1, SLAMF1, SLC25A3, SLC25A39, SLC25A5, SLC29A1, SLC31A2, SLC38A5, SLC3A2, SLC44A2, SLC66A3, SLIT3, SLTM, SMAD2, SMAP2, SMARCD2, SMC2, SMC3, SMC4, SMIM3, SMU1, SMURF2, SNAP23, SNCB, SND1, SNRNP200, SNRNP40, SNRPA1, SNRPB2, SNRPC, SNRPD2, SNRPD3, SNRPF, SNU13, SNW1, SNX17, SNX2, SNX20, SNX3, SNX5, SOD1, SOD3, SON, SORL1, SPARC, SPARCL1, SPATS2L, SPI1, SPON1, SQSTM1, SREK1, SRGN, SRI, SRP14, SRP19, SRP72, SRP9, SRPRA, SRPRB, SRPX, SRSF3, SRSF4, SRSF5, SRSF7, SSB, SSR1, SSR2, SSR3, SSRP1, ST6GAL1, ST6GALNAC2, ST6GALNAC4, ST8SIA4, STARD3, STARD3NL, STAT1, STAT3, STAT4, STEAP1, STEAP2, STEAP4, STIM1, STK10, STK17A, STK17B, STK4, STOM, STX10, STX7, STXBP2, SUCLG2, SULF2, SULT1C4, SUPT4H1, SWAP70, SYF2, SYNE2, SYNGR2, SYNJ2BP-COX16, SYTL1, TAF15, TAGAP, TAGLN2, TAOK3, TAP1, TAPBP, TAPBPL, TAX1BP1, TBC1D10C, TBCB, TBX21, TCERG1, TCF12, TCF19, TCF4, TCF7, TCP1, TCP11L2, TCTA, TENT5C, TERF2IP, TES, TFEC, TGFB2, TGFBI, TGIF2-RAB5IF, THBS1, THBS2, THEMIS2, THOC2, THRAP3, THSD7B, THUMPD3, THY1, TIAM1, TIFAB, TIMM17B, TIMP1, TIMP3, TIPARP, TIPE2, TIPIN, TK1, TKT, TLN1, TLR4, TM4SF5, TM6SF1, TM9SF2, TMBIM6, TMCO4, TMED10, TMED3, TMEM106B, TMEM109, TMEM119, TMEM123, TMEM258, TMEM35B, TMF1, TMOD2, TMSB10, TMT1A, TMUB1, TNFAIP3, TNFAIP6, TNFAIP8, TNFRSF1A, TNFRSF1B, TNFRSF25, TNFSF10, TNNT2, TOMM20, TOP1, TOP2A, TOX, TOX4, TP53, TPI1, TPM3, TPM4, TPP1, TPR, TPST1, TPST2, TPT1, TPX2, TRAF3IP3, TRAM1, TRAPPC1, TRAPPC3, TREM1, TREM2, TREX1, TRIM25, TRIM28, TRIM39-RPP21, TRIO, TRIR, TSPYL1, TUBA4A, TUBB, TUBB2A, TUBB4A, TUFM, TWF2, TXNDC5, TXNIP, TYMS, TYROBP, UAP1, UBA2, UBAC2, UBASH3A, UBE2B, UBE2C, UBE2G2, UBE2L3, UBE2L6, UBE2V1, UBL5, UBL7, UBXN1, UCHL5, UCP2, UFD1, UGDH, ULK1, UPF3A, UQCRB, UQCRC1, USF1, USP1, USP14, USP15, USP34, USP4, UXT, VAMP4, VAMP8, VCAM1, VCAN, VCP, VDAC1, VDAC2, VDAC3, VIM, VIT, VKORC1, VNN1, VPS36, VPS41, VSIR, WARS1, WAS, WBP11, WDR1, WDR19, WIPF1, WLS, WNT2, XRCC6, XRN2, YAF2, YIF1B, YTHDC1, YWHAB, ZAP70, ZC3HAV1, ZDHHC3, ZEB2, ZFAND2B, ZFAND6, ZFP36, ZFP36L1, ZFP36L2, ZMAT2, ZMYND15, ZNF207, ZNF292, ZNF326, ZNFX1, ZYX

Column: NIHMS1844634-supplement-Table_S6.xlsx-Tab_S6-Table_S6_List_of_marker_genes_log2FC_0_5_for_rabbit_and_human_brown_adipocyte_progenitors_and_their_intersection
Caption: S5. Among them, 9 markers had log2-fold change values greater than 0.5 (Figure 3D; **Table S6**)
Genes (9): CILP, COL12A1, DLK1, FBLN5, FBN1, FSTL1, GPC3, MFAP4, POSTN

Column: NIHMS1844634-supplement-Table_S6.xlsx-Tab_S6-Unnamed_1
Caption: S5. Among them, 9 markers had log2-fold change values greater than 0.5 (Figure 3D; **Table S6**)
Genes (67): AKAP12, AXL, BTG2, C11orf96, CAVIN3, CCL2, CCN1, CCN3, CD44, CD55, CRABP1, CREB5, CSRP2, CXCL2, DAG1, DPYSL3, EIF4EBP1, EMP1, FBN2, GADD45A, GAS7, GFPT2, GLUL, GPRC5A, HAS1, HEG1, HSPA8, IER2, IER3, IGF2R, KCNC3, LOXL1, LVRN, MAP1B, MEDAG, MRPL17, MT1A, MT2A, NFKBIA, NFKBIZ, NR4A1, NRK, OLFML2A, PAMR1, PDLIM4, PDLIM7, PLAUR, PTGS1, PTN, RBM3, RHOC, RPL28, RPL31, RPLP2, RPS4X, SERPINE1, SULF1, THBS1, TIMP3, TNC, TNFAIP6, TNFRSF12A, UGDH, VCAN, WNT2, WNT2B, ZFP36

Column: NIHMS1844634-supplement-Table_S6.xlsx-Tab_S6-Unnamed_2
Caption: S5. Among them, 9 markers had log2-fold change values greater than 0.5 (Figure 3D; **Table S6**)
Genes (111): ADD3, ADM, AEBP1, ANGPTL1, ANTXR1, APOD, ARF4, ASPN, C1QTNF2, C1R, CCDC80, CERCAM, CFD, CKAP4, CLEC11A, CLU, COL14A1, COL16A1, COL1A1, COL1A2, COL3A1, COL5A1, COL5A2, COL6A1, COL6A2, COL9A3, COPZ2, CPE, CREB3L1, CST3, CTSK, DCN, DHRS3, DKK2, DPT, EGFL6, ELN, F10, FBLN1, FIBIN, FKBP10, FKBP9, FN1, FNDC1, FST, GAS1, GPX8, GSN, HSPA1A, HTRA3, IGF2, IGFBP6, IL11RA, ISLR, ITM2A, KDELR2, KDELR3, LOX, LRP1, LRRC17, LTBP4, LUM, MEST, MFAP2, MFAP5, MGP, MMP2, MMP23B, MRC2, NREP, NTRK2, OGN, OLFML3, P4HA2, P4HB, PCOLCE, PDGFD, PDGFRL, PDLIM2, PI16, PID1, PLAC9, PLAGL1, PPIB, PPIC, RABAC1, RBP1, RCN3, S100A11, S100A13, S100A6, SELENOM, SEMA3C, SEMA3D, SERPINF1, SERPING1, SERPINH1, SFRP2, SMOC2, SOD3, SPARC, SPON2, SVEP1, TENT5A, THBS2, THY1, TIMP1, TNNT3, TNXB, TPPP3, TSPAN4

Column: NIHMS1844634-supplement-Table_S9.xlsx-Tab_S9-Table_S9_List_of_markers_distinguishing_alternative_group_2_from_classic_group_1_preadipocytes
Caption: NPR1, although to a lesser extent compared with classical preadipocytes (Figures 4H and S5C; **Table S9**)
Genes (351): ABCA6, ABLIM1, ACIN1, ADAM23, ADAMTS1, ADAMTS16, ADAMTS2, ADCK2, ADGRD1, ADIPOR2, ADM, AEBP1, AGTR1, AIDA, AK3, AKAP12, AKAP13, ANGPTL1, ANTXR1, ANXA2, ANXA3, ANXA8, APOD, APP, ARHGAP18, ARHGAP29, ARHGAP42, ARHGDIB, ARHGEF25, ASAP2, ASPN, ATF3, ATL3, ATP11A, ATP5F1E, ATP6V0D1, AVPR1A, B2M, BAG3, BLVRB, BST1, C11orf65, C4BPA, CADM3, CALCOCO2, CALU, CANX, CAPN6, CAST, CAV1, CCDC93, CCL5, CCN1, CCNL1, CCPG1, CD248, CD74, CDON, CERS4, CGREF1, CIDEA, CLINT1, CLU, COL14A1, COL15A1, COL1A1, COL1A2, COL4A1, COL4A2, COL5A3, COL6A1, COL6A2, COL6A6, COMT, COX6A1, CPNE8, CPQ, CPVL, CRABP1, CRABP2, CREB5, CSNK2B, CST3, CSTB, CTHRC1, CTSA, CTSB, CYBRD1, CYSTM1, DAB2, DBN1, DCLK1, DDAH2, DDX5, DKK2, DLK1, DOCK7, DRAM2, DST, DSTN, DUSP1, ECH1, ECM1, EFEMP1, EFNB1, EIF3F, EMILIN1, EMILIN2, EMP2, ENPP2, EPB41L3, EPS15, ERLEC1, ETV1, EVA1B, F3, FABP4, FABP5, FADS2, FAP, FBLN2, FBN1, FCGRT, FGF10, FGL2, FILIP1L, FKBP4, FLNB, FNDC1, FRMD6, FST, FSTL1, FTL, FXYD1, GFPT1, GFPT2, GJA1, GLB1, GLIPR2, GNG2, GOLIM4, GOLM2, GPNMB, GPX1, GSN, HADH, HEG1, HK3, HMCN1, HP, HPGD, HSPG2, ID1, IFNGR1, IGF1, IGFBP2, IGFBP4, IGSF10, IGSF3, IL11RA, IL13RA1, IQGAP1, ITGA11, ITGAV, ITGBL1, ITM2A, JCHAIN, JUN, JUP, KAZALD1, KDM6B, KIF2A, LAMA2, LAMB1, LAPTM4A, LARGE1, LDAF1, LGALS1, LIMA1, LIMCH1, LIMS2, LOX, LOXL1, LPL, LTBP1, LTBR, LVRN, MAGED2, MAP1B, MAP4, MAP4K4, MAPRE3, MATN2, MEDAG, MET, MFAP4, MFAP5, MGA, MGP, MGST1, MIF, MSN, MT-ND4L, MYADM, MYLIP, MYOC, MYOF, NCAM1, NDN, NDUFA2, NFIB, NFIX, NHSL2, NID2, NMRK1, NOX5, NR1D1, NR3C1, NR4A1, NRP1, NTRK2, OAT, P4HA2, PCOLCE2, PDCD4, PDGFRB, PDIA3, PEAR1, PEBP1, PEG3, PENK, PFDN5, PHTF2, PKM, PLAAT3, PLIN2, PLTP, PLXDC1, POGLUT3, POLR2J, POSTN, PPARG, PRDX6, PRELP, PRKAR1A, PRSS23, PRSS53, PRUNE2, PSAP, PTGS1, PTPRD, PTTG1IP, QPCT, RAB23, RAD21, RAMP2, RAP1B, RHOJ, RND3, ROMO1, RPL10, RPL11, RPL27, RPL32, RPL35A, RPL8, RPS12, RPS13, RPS15A, RPS21, RPS25, RPS28, RPS29, RPS7, RUNX1T1, RWDD1, S100A6, SAPCD1, SAT1, SCARA5, SCARB2, SDC2, SEC23A, SEC24D, SEC31A, SEC62, SELENBP1, SELENOP, SEMA3B, SEMA3C, SEPTIN10, SEPTIN11, SERPINF1, SFRP4, SLC38A2, SLC41A2, SLIT3, SNAP23, SOD3, SPARC, SPARCL1, SPON1, SQSTM1, SRPRA, SSPN, STAT1, STEAP1, STEAP4, STK38, STOM, SULF2, SULT1C4, TCF4, TGFB2, THBS2, THBS3, THY1, TIAM1, TIMP3, TIPARP, TM9SF2, TMOD2, TMSB10, TMT1A, TNFAIP6, TNFRSF1A, TNNT2, TPM4, TPST1, TRIO, TWF1, TXNIP, UAP1, UGDH, UTRN, VAMP5, VCAM1, VCAN, VIM, VIT, VNN1, VPS36, WDR45, WNT2, YPEL3, YWHAH, ZBTB20, ZCCHC24, ZFP36, ZMYND15, ZNF706

Column: NIHMS1844634-supplement-Table_S5.xlsx-Tab_S5-Unnamed_1
Caption: rabbit group 2 progenitors and were able to identify 50 overlapping genes (Figure 3D; **Table S5**)
Genes (484): ACAA2, ACKR3, ACLY, ADAMTS1, ADAMTS2, ADAMTSL3, ADAMTSL4, ADD3, ADGRD1, ADH1B, ADM, AEBP1, AHNAK, AIMP1, AKAP12, ANGPTL1, ANGPTL2, ANTXR1, ANXA1, ANXA2, ANXA3, ANXA5, ANXA8, AP3S1, APOD, ARF1, ARF4, ARHGAP29, ARHGAP5, ARL4D, ARL6IP5, ASPH, ASPN, ATF3, ATP1B3, AXL, BAG1, BASP1, BICC1, BMP1, BOC, BTG2, C11orf96, C1QTNF2, C1R, C1S, C1orf122, CALU, CAPN6, CAVIN3, CCDC80, CCL2, CCN1, CCN3, CCND2, CCNG1, CCT5, CD248, CD34, CD44, CD47, CD55, CD63, CD99, CDC42EP5, CDO1, CERCAM, CERS4, CFD, CHID1, CHPF, CILP, CKAP4, CLEC11A, CLU, CMTM3, COL12A1, COL14A1, COL16A1, COL1A1, COL1A2, COL21A1, COL3A1, COL5A1, COL5A2, COL6A1, COL6A2, COL6A6, COL9A3, COLEC12, COPZ2, CPE, CPQ, CPXM1, CRABP1, CRABP2, CREB3L1, CREB5, CSRP2, CST3, CTHRC1, CTSK, CTTN, CXCL2, CYBRD1, DAB2, DAG1, DBN1, DCN, DDAH2, DHRS3, DKK2, DKK3, DLK1, DOK5, DPT, DPYSL3, DSEL, DST, DSTN, EEF1G, EFEMP1, EFEMP2, EFHD1, EGFL6, EGR1, EIF2S2, EIF4A1, EIF4EBP1, ELN, EMILIN1, EMILIN2, EMP1, ERGIC1, ERLEC1, F10, FABP3, FAM114A1, FAM3C, FBLN1, FBLN2, FBLN5, FBN1, FBN2, FERMT2, FGFR1, FGL2, FHL1, FIBIN, FKBP10, FKBP11, FKBP14, FKBP7, FKBP9, FLNA, FLNB, FLRT2, FMOD, FN1, FNDC1, FNDC3B, FOS, FST, FSTL1, FTL, FUS, FXYD1, FXYD6, GADD45A, GALK1, GALNT16, GAPDH, GAS1, GAS6, GAS7, GFPT2, GLIPR2, GLT8D1, GLT8D2, GLUL, GNAS, GOLIM4, GPC3, GPRC5A, GPX7, GPX8, GRN, GSN, GSTP1, HAS1, HCFC1R1, HDLBP, HEBP1, HEG1, HSP90AB1, HSPA1A, HSPA1B, HSPA5, HSPA8, HSPB1, HTRA1, HTRA3, ID1, ID2, IER2, IER3, IFNGR2, IFT43, IGDCC4, IGF2, IGF2R, IGFBP2, IGFBP4, IGFBP6, IGSF10, IL11RA, ISLR, ITGA5, ITGAV, ITM2A, JTB, KAZALD1, KCNC3, KDELR2, KDELR3, KIF2A, KLF10, LAMA2, LDHA, LGALS1, LIMCH1, LIMS2, LMAN1, LMNA, LOX, LOXL1, LPAR1, LRP1, LRRC17, LRRN4CL, LSAMP, LTBP3, LTBP4, LUM, LVRN, LY6E, MAF, MAGED1, MAGED2, MAP1B, MAP4, MARCKS, MDH2, MEDAG, MEST, MFAP2, MFAP4, MFAP5, MGP, MMP16, MMP2, MMP23B, MRC2, MRPL17, MRPS7, MT1A, MT2A, MXRA5, MXRA8, MYADM, MYC, MYL6, NDFIP1, NENF, NFKBIA, NFKBIZ, NHSL1, NID1, NID2, NME2, NPM1, NPM3, NR4A1, NREP, NRK, NTRK2, NUCB1, NUCB2, OAT, OGN, OLFML1, OLFML2A, OLFML2B, OLFML3, OMD, OSR1, OSR2, OST4, P3H1, P3H4, P4HA2, P4HB, PALLD, PAMR1, PCOLCE, PCSK5, PDGFD, PDGFRA, PDGFRL, PDIA5, PDIA6, PDK4, PDLIM2, PDLIM4, PDLIM7, PEG3, PGM3, PGRMC1, PHGDH, PI16, PID1, PIEZO2, PLAC9, PLAGL1, PLAT, PLAUR, PLD3, PLP1, PLPP1, PLPP3, PLXDC2, PMP22, POSTN, PPA1, PPIB, PPIC, PRDX4, PRDX6, PRRG3, PRSS23, PTGER3, PTGS1, PTGS2, PTN, PTPRA, PTPRD, PYCR1, RAB13, RAB23, RABAC1, RACK1, RALA, RAMP2, RBM3, RBP1, RBPJ, RCN1, RCN3, RECK, RGS10, RHOA, RHOC, RPL13A, RPL14, RPL15, RPL17, RPL18A, RPL23A, RPL28, RPL3, RPL30, RPL31, RPL34, RPL35, RPL37, RPL37A, RPL7, RPL7A, RPL8, RPLP2, RPS15, RPS15A, RPS16, RPS17, RPS26, RPS27, RPS28, RPS29, RPS4X, RPS8, RRBP1, S100A10, S100A11, S100A13, S100A6, SDF4, SELENOM, SEMA3C, SEMA3D, SEPTIN11, SERF2, SERPINE1, SERPINF1, SERPING1, SERPINH1, SFRP2, SFRP4, SGCD, SGCE, SHISA5, SLC2A3, SLC3A2, SLC44A1, SLIT3, SMARCA2, SMOC2, SOD3, SPARC, SPON2, SPTAN1, SPTBN1, SSPN, SSR2, SSR4, SULF1, SVEP1, TAF1D, TAX1BP3, TCEAL8, TCP1, TENT5A, TGFB1I1, TGFBR2, THBS1, THBS2, THBS3, THY1, TIMP1, TIMP2, TIMP3, TMED3, TMED9, TMEM119, TMEM98, TNC, TNFAIP6, TNFRSF12A, TNNT3, TNXB, TPM4, TPPP3, TRAM1, TRIO, TSPAN4, TTC3, TUBA1A, TUBB2A, TUBB2B, TUBB6, UAP1, UBE2E3, UGDH, USP53, UTRN, VASN, VCAN, VCL, VDAC1, VEGFD, VGLL3, VKORC1, WARS1, WDR1, WIPI1, WLS, WNT2, WNT2B, WWTR1, YBX3, YWHAH, YWHAQ, ZFHX4, ZFP36, ZFP36L1

Column: NIHMS1844634-supplement-Table_S3.xlsx-Tab_S3-Table_S3_Positive_and_negative_marker_genes_of_group_2_cells_within_rabbit_iBAT_SVF_cells
Caption: listed positively and negatively enriched genes of group 2 cells and performed pathway analysis (**Table S3**)
Genes (329): ACAA2, ACLY, ACTA1, ADAMTS1, ADAMTS16, ADAMTSL4, ADGRD1, AEBP1, AIMP1, AK3, AKAP12, ALDH1A1, ALG13, ANKRD23, ANTXR1, ANXA1, ANXA2, ANXA3, ANXA5, ANXA8, APOD, APP, ARHGAP29, ARHGAP5, ARHGDIB, ASPN, ATF3, ATP1B3, ATP6V0D1, AXL, BAG1, BICC1, BTG2, C1S, CALU, CAVIN3, CCDC93, CCL2, CCN1, CCND2, CCT5, CD248, CD34, CD44, CD63, CERS4, CHRDL1, CILP, CLASP2, CLK1, CLU, CMTM3, CNTN1, COL12A1, COL15A1, COL1A2, COL2A1, COL3A1, COL4A1, COL4A2, COL5A3, COL6A1, COL6A2, COL6A6, COLEC12, CPXM1, CRABP1, CRABP2, CREB5, CSPG4, CSRP2, CSTB, CTHRC1, CTSA, CTSH, CTSK, CTTN, DAG1, DBN1, DCN, DDAH2, DDIT4, DLK1, DNAH1, DPT, DPYSL3, DSTN, DTX3, ECM2, EFEMP1, EFHD1, EFNB1, EGR1, EIF2S2, EIF4EBP1, EMILIN2, EMP1, ERAP1, ERGIC1, ERLEC1, FABP3, FABP4, FBLN2, FBLN5, FBN1, FBN2, FERMT2, FEZ1, FGL2, FLNB, FNDC1, FOS, FRMD6, FST, FSTL1, FTL, FUS, GADD45A, GADL1, GALK1, GAPDH, GAS7, GFPT2, GLIPR2, GLUL, GNG2, GPC3, GPRC5A, GPX1, GPX7, GRN, GSN, HCFC1R1, HEBP1, HEBP2, HEG1, HK3, HS3ST3B1, HSPA5, HSPA8, HSPG2, HTRA1, ID3, IER3, IFT43, IGF2R, IGFBP2, IGFBP4, IGFBP5, IGSF10, IL18, ITGA5, ITGAV, ITGBL1, JCAD, KAZALD1, KDM6B, KIF2A, KLF10, LAMA4, LDHA, LGALS3, LIMCH1, LIMS2, LMNA, LOXL1, LPAR1, LPL, LRRN4CL, LUM, LVRN, MAP1B, MAP4, MBD1, MDH2, MEDAG, MEST, MET, MFAP4, MFAP5, MGP, MGRN1, MMP2, MMP9, MNDA, MRPL17, MRPS7, MT-ATP8, MT-CO1, MT-CO2, MT-CO3, MT-CYB, MT-ND2, MT-ND4, MT-ND5, MYADM, MYC, MYL6, MYLIP, NFKBIA, NFKBIZ, NHSL1, NHSL2, NME2, NPM3, NR1D1, NR1D2, NR4A1, NRK, OAT, OCIAD2, OGN, OLFML2A, OSCAR, OSR1, PAMR1, PCOLCE2, PCSK5, PDGFD, PDGFRL, PDIA5, PDIA6, PDK4, PDLIM4, PDLIM7, PEG3, PGM3, PHGDH, PIK3R1, PLAAT3, PLAT, PLAU, PLAUR, PLTP, PODN, POSTN, PPA1, PRDX4, PRDX6, PRSS23, PRSS53, PSME1, PTGS1, PTGS2, PTN, PTPRA, QPCT, RAB13, RAB23, RACK1, RAMP2, RPL13A, RPL18A, RPL23A, RPL32, RPL8, RPS15A, RPS16, RPS28, RPS29, S100A10, S100A11, S100A4, S100A6, SCARB2, SCPEP1, SELENOP, SEMA3C, SERPINE1, SERPINF1, SFRP4, SH3BGRL, SHISA5, SLC3A2, SLIT3, SMARCD2, SNAP23, SPTAN1, SPTBN1, SRPX, SSPN, SULF1, SULF2, TAX1BP3, TCP1, TDRD1, TGFB1I1, TGFBR2, THBS1, THBS3, THY1, TIAM1, TIMP1, TIMP3, TMPRSS4, TMSB10, TNFAIP6, TNFRSF12A, TNNT2, TPM4, TPST1, TRAPPC1, TUBA1A, TUBB2A, TUBB2B, TUBB4A, TUBB6, TXNIP, UAP1, UGDH, UTRN, VAMP8, VCAN, VCL, VDAC1, WARS1, WDR1, WLS, WNT2, WNT2B, WWTR1, XRCC1, YBX3, YWHAH, YWHAQ, ZBTB20, ZFP36, ZFP36L1, ZMYND15

Column: NIHMS1844634-supplement-Table_S3.xlsx-Tab_S3-Unnamed_1
Caption: listed positively and negatively enriched genes of group 2 cells and performed pathway analysis (**Table S3**)
Genes (397): ACAA2, ACLY, ACTA1, ADAMTS1, ADAMTS16, ADAMTSL4, ADGRD1, AEBP1, AHNAK, AIMP1, AK3, AKAP12, ALDH1A1, ALG13, ANKRD23, ANTXR1, ANXA1, ANXA2, ANXA3, ANXA5, ANXA8, APOD, APP, ARF1, ARHGAP29, ARHGAP5, ARHGDIB, ASPH, ASPN, ATF3, ATP1B3, ATP6V0D1, AXL, BAG1, BICC1, BTG2, C11orf96, C1R, C1S, C1orf167, C4A, CALU, CAVIN3, CCDC93, CCL2, CCN1, CCND2, CCNG1, CCT5, CCZ1, CD248, CD34, CD44, CD55, CD63, CERS4, CHRDL1, CILP, CLASP2, CLK1, CLU, CMTM3, CNTN1, COL12A1, COL15A1, COL1A2, COL2A1, COL3A1, COL4A1, COL4A2, COL5A3, COL6A1, COL6A2, COL6A3, COL6A6, COLEC12, CORO7, COX6C, CPE, CPXM1, CPZ, CRABP1, CRABP2, CREB5, CSPG4, CSRP2, CSTB, CTHRC1, CTSA, CTSH, CTSK, CTTN, CXCL12, CXCL2, DAG1, DBN1, DCN, DDAH2, DDIT4, DLK1, DNAH1, DPT, DPYSL3, DSTN, DTX3, ECM2, EEF1G, EFEMP1, EFHD1, EFNB1, EGR1, EIF2S2, EIF4A1, EIF4EBP1, EMILIN2, EMP1, ERAP1, ERGIC1, ERLEC1, FABP3, FABP4, FBLN2, FBLN5, FBN1, FBN2, FERMT2, FEZ1, FGL2, FLNA, FLNB, FNDC1, FOS, FRMD6, FST, FSTL1, FTH1, FTL, FUS, FXYD6, GADD45A, GADL1, GALK1, GAPDH, GAS7, GFPT2, GLIPR2, GLUL, GNG2, GPC3, GPRC5A, GPX1, GPX7, GRN, GSN, GSTM3, HCFC1R1, HEBP1, HEBP2, HEG1, HK3, HLA-A, HS3ST3B1, HSP90AB1, HSPA5, HSPA8, HSPB1, HSPG2, HTRA1, ID3, IER2, IER3, IFITM1, IFT43, IGF2R, IGFBP2, IGFBP4, IGFBP5, IGSF10, IL18, ITGA5, ITGAV, ITGBL1, JCAD, KAZALD1, KCNC3, KDM6B, KIF2A, KLF10, LAMA4, LDHA, LGALS3, LIMCH1, LIMS2, LMNA, LOXL1, LPAR1, LPL, LRRN4CL, LUM, LVRN, MAP1B, MAP4, MBD1, MDH2, MEDAG, MEST, MET, MFAP4, MFAP5, MGP, MGRN1, MMP2, MMP9, MNDA, MOGAT3, MRPL17, MRPS7, MT-ATP8, MT-CO1, MT-CO2, MT-CO3, MT-CYB, MT-ND2, MT-ND4, MT-ND5, MT1A, MT2A, MX1, MYADM, MYC, MYL6, MYLIP, NFKBIA, NFKBIZ, NHSL1, NHSL2, NID1, NME2, NPM1, NPM3, NR1D1, NR1D2, NR4A1, NRK, OAT, OCIAD2, OGN, OLFML2A, OSCAR, OSR1, PAMR1, PCOLCE2, PCSK5, PDGFD, PDGFRA, PDGFRL, PDIA5, PDIA6, PDK4, PDLIM2, PDLIM4, PDLIM7, PEG3, PGM3, PHGDH, PIK3R1, PLAAT3, PLAT, PLAU, PLAUR, PLPP3, PLTP, PODN, POSTN, PPA1, PRDX4, PRDX6, PRSS23, PRSS53, PSME1, PTGS1, PTGS2, PTN, PTPRA, QPCT, RAB13, RAB23, RACK1, RALA, RAMP2, RBM3, RHOA, RHOC, RPL13A, RPL14, RPL15, RPL17, RPL18A, RPL23A, RPL28, RPL3, RPL30, RPL31, RPL32, RPL34, RPL35, RPL37, RPL37A, RPL7, RPL7A, RPL8, RPLP2, RPS15, RPS15A, RPS16, RPS17, RPS19, RPS26, RPS27, RPS28, RPS29, RPS4X, RPS8, S100A10, S100A11, S100A4, S100A6, SCARB2, SCPEP1, SELENOP, SEMA3C, SERF2, SERPINE1, SERPINF1, SFRP4, SH3BGRL, SHISA5, SLC2A3, SLC3A2, SLIT3, SMARCD2, SMOC1, SNAP23, SPTAN1, SPTBN1, SRPX, SSPN, SULF1, SULF2, TAF1D, TAX1BP3, TCP1, TDRD1, TGFB1I1, TGFBR2, THBS1, THBS3, THY1, TIAM1, TIMP1, TIMP3, TMPRSS4, TMSB10, TNC, TNFAIP6, TNFRSF12A, TNNT2, TPM4, TPST1, TRAPPC1, TUBA1A, TUBB2A, TUBB2B, TUBB4A, TUBB6, TXNIP, UAP1, UGDH, UTRN, VAMP8, VCAN, VCL, VDAC1, WARS1, WDR1, WLS, WNT2, WNT2B, WWTR1, XRCC1, YBX3, YWHAH, YWHAQ, ZBTB20, ZFP36, ZFP36L1, ZMYND15
